Source: Rummagene, which extracts columns of genes from supplementary tables. Genes are given as human symbols even where the study used another organism, and not in the table's order.

Genes (51): NDUFAF2, NNT, EGFLAM, ERCC8, TARS1, OSMR, RAI14, PDPK1, USP28, PDZD2, PTGER4, CELF4, ARSB, PLPP1, C7, PPWD1, ARL15, TRIM23, GDNF, KIF2A, RAB3C, ZSWIM6, SPEF2, CDK7, FYB1, MAP3K1, GPBP1, PARP8, MAST4, FGF10, ITGA1, ZBTB16, ITGA2, ZFR, PDE4D, ADAMTS6, RNF180, RICTOR, ERBIN, MTMR12, C6, RIT2, ADAMTS12, NADK2, SLC1A3, MOCS2, DMGDH, HCN1, IL7R, SERINC5, WDR70
Column: 12711_2017_314_MOESM7_ESM.docx-0-Table_S2_Results_of_the_GWAS_list_of_SNPs_showing_5_Bonferroni_genome-wide_significance_for_the_recorded_traits_4
Caption: A total of **7**  Additional file 7: Table S2. Results of the GWAS: list of SNPs showing 5% Bonferroni genome-wide significance for the recorded traits

Genes (75): RPL37, CAPN7, CNOT10, OAF, ABHD5, BPNT2, UBA6, MCF2L, LASP1, FSCN1, EGFLAM, OXCT1, PROZ, NOD1, NSMAF, FBXO47, HCN1, OSMR, TLCD5, PIP4K2B, C7, MRM2, CHST12, SNRK, EIF3B, SDCBP, ARHGEF12, METTL6, TOX, EPHA5, RPL14, GASK1A, TUBGCP3, MTURN, FBXL18, MYO16, ANO10, EAF1, SH3BP5, TOPAZ1, MRPS30, CYP3A7, CYP3A4, FYB1, LIFR, TRIM71, RICTOR, ZNRF2, PLXDC1, C6, AP5Z1, RPL23, FAM110B, TRIM29, CENPC, PRKAA1, POU2F3, TCAIM, STAP1, F10, ATP11A, MECOM, ENTPD3, EMB, PTGER4, FOXK1, FGF10, CWC25, ACTB, PLCXD3, UBXN2B, F7, DAB2, TTC33, CYP7A1
Column: 12711_2017_314_MOESM8_ESM.docx-0-Gene_Symbol
Caption: L2 bird and the two R- birds differed for 15,443 SNPs in 106 genes (**8**)  Additional file 8: Table S3. Results of the whole-genome sequence analysis: list of genes showing SNPs between the L2 and the R- birds in the genome-wide QTL regions detected by either QTLMap or GEMMA. SNPs were classified according to their position in the gene

Paper: PMC5399330
